Paper: PMC5341183
Gene lists read by software from the paper's tables and supplementary files (Rummagene). Names were converted to human gene symbols, whatever the organism studied; row order is not kept.

Column: 12863_2017_488_MOESM2_ESM.xlsx-Table_S1-gene_short_name; 12863_2017_488_MOESM2_ESM.xlsx-Table_S1-gene_name
Genes (88): ANKRD12, FABP5, KLF2, CPOX, ALOX5AP, SLC16A1, SYNM, FN1, TCIRG1, NRBP2, JAKMIP1, RGS2, FUT4, MKLN1, HBE1, SURF2, UROD, ZNF341, CTSC, RAB26, KIAA1191, NHERF2, AHCY, LPIN2, ATP6V1C2, INTS3, CNOT6L, SLC30A10, H1-0, NT5C3A, TRAF7, RHBDD1, HBG1, BCL2A1, RBM24, ACSBG2, PIP4P2, NFYA, NDUFAF6, RBM38, CEBPB, MARCO, SAT1, SOCS3, YBX3, CYBB, JAZF1, TNIP2, FBXO3, ARL4A, CD93, IRF8, THBD, ADA, CDH2, PRR5L, SGK1, BNIP3L, PRDX3, FGL2, MISP, EFHB, PRNP, CTDSPL2, PLCXD2, KPNA6, EMP1, CRELD1, EBP, PLEKHA3, METTL27, TLR4, VNN1, RHBDF2, NEFL, TXNDC5, SLC13A5, ANXA2, YPEL1, GGT7, CDC34, BAG5, NLK, FOXO3, FABP3, IPMK, CA2, RHAG

Column: 12863_2017_488_MOESM2_ESM.xlsx-Table_S2-gene_short_name; 12863_2017_488_MOESM2_ESM.xlsx-Table_S2-gene_name
Genes (99): SLC22A3, RGS12, TMCO6, NINJ1, ADGRL4, RBP7, EMP2, FZD6, GRAP2, MME, ZBTB42, EHF, SERPINB10, NDRG1, PPL, RPA1, MRPL23, VSIG1, SPPL2A, SACK1B, PCGF5, VWF, SPDEF, RAB32, DPYSL2, THRSP, CD8B, NTSR1, FDPS, UBN1, PCNP, SATB1, SLC9A4, CD28, GTPBP4, EIF4A3, CCNB3, FNBP1L, RRP12, TKT, LGR5, SLURP1, TMEM229B, TSHZ1, PSCA, TMEM86A, BRI3BP, BTAF1, RORC, NHS, ADAMTS5, LUC7L2, KLHL2, SHC4, STC2, USP34, PLCG1, DDX11, TRAT1, PTPRS, MECOM, ABCC5, E2F3, RNF186, SPINK7, PLEKHA5, ANKRD6, RALGPS1, USP8, IGF1R, TK2, EPCAM, TAC1, CD2, EPHX4, SUPT4H1, CYP51A1, CSGALNACT1, SLC34A2, ARHGEF38, PDK4, LECT2, TP53I11, NUCLEOLIN, LCK, GLUL, CASP8, CLDN1, RGS5, TGM2, GRHL2, KIF4A, MUC13, USP7, ZP3, NDC80, CFAP251, ARGLU1, SGK1

Column: 12863_2017_488_MOESM2_ESM.xlsx-Table_S3-gene_short_name; 12863_2017_488_MOESM2_ESM.xlsx-Table_S3-gene_name
Genes (45): KPNA2, PLCXD1, CKS1B, NUF2, APOA1, CDK1, PDK4, RRM2, PCDH8, CSTA, SZT2, CCNL1, LGALS1, ILDR1, PTX3, THRSP, PBK, APBB1IP, POLR1B, CACNB4, NMRK2, UHRF1, CENPF, LCAT, FABP4, DEPDC1, MCM4, CDC45, MSMB, CCNF, ARHGAP19, SERPINB10, NUSAP1, TTK, LECT2, KIF15, SSTR2, GUCA2A, CYP51A1, TUBA3E, HMGB2, GATA3, CDC20, DCK, TKT

Column: 12863_2017_488_MOESM2_ESM.xlsx-Table_S4-gene_short_name; 12863_2017_488_MOESM2_ESM.xlsx-Table_S4-gene_name
Genes (7): KPNA6, PRDX3, RHAG, FBXO3, SYNM, IPMK, FABP3

Column: 12863_2017_488_MOESM2_ESM.xlsx-Table_S10-gene_short_name; 12863_2017_488_MOESM2_ESM.xlsx-Table_S10-gene_name
Genes (78): EMP1, NPC2, ACKR2, ACSBG2, HSPH1, FGL2, FOXO3, CRELD1, HBE1, ATP6V1C2, CD93, VNN1, ARL4A, BST1, BCL2A1, TPI1, RAB1A, H1-0, SLC16A1, CLSTN2, MARCO, CTSC, ACSBG1, PDIA4, SOCS3, RHAG, RAB32, IL4R, SEC63, SLA, ADA, NEFL, TGM4, MBOAT1, PRNP, UROD, CA2, HBG1, SOWAHC, SYNM, AMOTL1, ANXA2, AK2, MISP, CD44, FABP3, CYBB, NT5C3A, TCIRG1, JCHAIN, METTL27, RGS2, SLC13A5, C1QA, P2RY14, TKT, LIPA, NAMPT, PLXNC1, ATP1B3, TMEM123, BPNT2, PGAM1, CRELD2, FUT4, CYFIP2, TXNDC5, SSR1, PID1, MTDH, CDH2, NCOA3, JAZF1, REEP1, TNIP2, ALOX5AP, RBM38, SPCS3

Column: 12863_2017_488_MOESM2_ESM.xlsx-Table_S11-gene_short_name; 12863_2017_488_MOESM2_ESM.xlsx-Table_S11-gene_name
Genes (10): RBP7, LECT2, ITK, GRM1, CD8B, SLC34A2, CD28, VSIG1, TRAT1, PDK4

Column: 12863_2017_488_MOESM2_ESM.xlsx-Table_S12-gene_short_name; 12863_2017_488_MOESM2_ESM.xlsx-Table_S12-gene_name
Genes (375): SESTD1, DDAH1, ITGB5, APOA1, ACOD1, CALB2, TTK, STK17A, CFAP69, GXYLT2, CDCA2, STOM, FOSL2, PTX3, NET1, SLC15A1, PRICKLE1, PPCDC, LACC1, KCNK5, HELLS, HEY1, FGL2, LGALS1, ZP1, COL4A2, SGK1, CALHM6, DIPK2A, LRRN4, MAP6, SLC6A19, GPNMB, LCAT, TNNI2, SCARB2, MAOB, PTCHD1, MMP2, SLC16A7, SHCBP1, MAFA, BRCA1, PLXNB2, TKT, ENDOD1, PDGFRB, TSPAN4, HAS2, NECTIN1, FGD5, LECT2, TNFSF10, POLR1B, SLC45A4, THBS1, LAMP3, TMTC1, STON2, ATRNL1, CSTA, NELL2, ANLN, TFRC, TLL2, STT3A, CDK1, CLDN3, SEMA5A, KLF5, CNTN1, TMEM72, NAAA, RAMP2, WNT5A, CENPA, MFGE8, HES4, ATP10B, FLT1, COL3A1, CAPN5, MMP9, MYO6, TSPAN15, MARCO, GGT5, LYPD2, SLC22A23, FABP7, RRM2, A4GALT, LPGAT1, ARHGAP31, OLFML1, THBD, DEPTOR, APPL1, SDC4, MSRB3, VEGFA, PTPRZ1, HTRA1, DIO2, THBS2, SLC24A4, GPRC5B, NUDT1, ZFAND6, NUSAP1, UAP1L1, ADAMTS1, PGPEP1, PGC, CYBRD1, THRSP, UHRF1, SERPINI1, LGMN, LRRC8A, MAL, MAD2L1, SERPINB2, RPLP1, DCK, FAM110C, ANKRD50, CKS1B, MSC, MMP13, VWF, RIPK4, WWTR1, CDH1, PLEK2, FABP2, TNNC2, VTN, IPMK, HHATL, ARHGAP28, EGLN3, PAX1, CAPN3, PENK, CTTNBP2NL, SGCD, GYG2, FCHSD2, MT4, ACTC1, ARHGAP42, PSAP, MYOD1, APBA3, TIMP2, PGRMC1, SDC3, PRKAR2B, LSS, CYSLTR2, BUB3, TENT5C, ANG, FN1, TMBIM1, PDK4, MGP, COLGALT2, RFC5, GAS6, FDPS, PLEKHA2, TF, CTSA, CYP51A1, SORL1, ENPP7, ATP6V1C2, UNC5B, ADM, SACK1B, TRAF6, CLIC6, ACSL1, CLC, CD93, MSMB, PIM3, CIDEA, TNNC1, CDC45, CX3CL1, C6orf132, VWA1, RGS5, SLC38A4, PCDHA11, VSIR, IFI30, ZDHHC15, CCL20, LRRC17, CCN2, LAPTM4B, BICC1, CHRNA1, PODN, SLC10A2, NMRK2, MUC13, SPARC, C1orf116, PLK1, MCF2L, SH3BGRL3, GFRA1, P2RY1, CYP1B1, CST3, EMP2, RBP2, NCOA4, TMEM52, LTO1, PIK3AP1, CENPF, FZD1, TLR3, ADAMTS5, BMP7, CDC20, G0S2, CACNB4, TIMP3, HSPB8, ATP9A, PTN, RAG2, CREG1, ASAH1, SYNM, FGG, ARHGAP19, KIAA1549L, F3, SEMA3A, ANGPTL4, FABP3, ITIH5, TUBA3E, DNAI7, SZT2, PBK, PLEKHH2, PPP3CA, CD40, RASSF9, CNPY3, ETNPPL, SLC5A12, NDRG1, ENPEP, GJA1, SQLE, ANO6, MMRN1, GATA5, CRYL1, SRL, SH3BP2, MXRA7, AR, TOM1L1, HSP90AB1, DUSP7, PODXL2, CYGB, SLC9A2, RFC3, SDR16C5, CEBPB, NRBP2, GUCA2A, CH25H, FILIP1L, TTC9, PTPRU, AASS, SMAD1, TFF2, VNN1, HMGB2, CDH13, PLAU, TBX18, RASD2, KIF1B, UST, BEST1, PLPP2, GNMT, INSIG1, CALML3, LY6E, TNFRSF1A, TMEM37, KCNE4, CAV2, ANPEP, PAXIP1, BBOX1, IL22RA1, CDK2AP1, TGM2, MCM2, NPC2, LDLRAP1, NPTX2, APBB1IP, NFKBIA, MTTP, RBM24, FEN1, FZD4, SERPINB10, P2RY2, EEPD1, ASS1, RHOJ, KREMEN1, BANK1, PLAT, MIS12, MMP7, KCTD21, MCM4, ATP1B1, ARL4A, SSTR2, DNASE1L3, PROS1, ACE, C1orf198, ATP6V0D2, FABP5, RELL1, MANSC4, CENPW, P2RY14, FABP4, LARP6, EDNRA, BIN1, NTN4, TFPI2, SREBF2, GLUL, DGKH, TGM4, PPDPF, CHST15, SNAI2, NEURL1, HTRA3, PLCXD1, TTC39A, EMP1, SOCS2, HVCN1, RAD51, FLRT2, GUCY2C, TMCO6, GATA3

Column: 12863_2017_488_MOESM2_ESM.xlsx-Table_S14-gene_short_name; 12863_2017_488_MOESM2_ESM.xlsx-Table_S14-gene_name
Genes (14): MMP7, TFF2, POLR1B, MMP2, PLCXD1, CDK1, PSAP, HVCN1, CDC45, MSMB, DCK, TF, DNASE1L3, RAG2

Column: 12863_2017_488_MOESM2_ESM.xlsx-Table_S17-gene_short_name; 12863_2017_488_MOESM2_ESM.xlsx-Table_S17-gene_name
Genes (9): ARHGAP19, IPMK, FABP4, PLXNB2, VWF, NFKBIA, BUB3, GATA3, PSAP

Column: 12863_2017_488_MOESM2_ESM.xlsx-Table_S18-Unnamed_7; 12863_2017_488_MOESM2_ESM.xlsx-Table_S18-Unnamed_16
Genes (49): LAPTM4B, STT3A, CTSC, CDC20, FLT1, ATP6V0D2, CLDN3, THBS1, CCL20, MARCO, CD40, NPC2, RRM2, SCARB2, IL22RA1, CTSA, CD8B, CD28, MCM4, SDC3, ASAH1, CD2, PRKAR2B, ENDOD1, LIPA, CX3CL1, PSAP, CLDN1, CDK1, TTK, PPP3CA, THBS2, CYBB, ITGB5, TCIRG1, CDC45, TLR4, LGMN, TNFSF10, CDH1, ATP6V1C2, MCM2, TNFRSF1A, PDGFRB, LAMP3, CNTN1, PLK1, SDC4, MAD2L1
